Paper: PMC11938106
Source: Rummagene, which extracts columns of genes from supplementary tables. Genes are given as human symbols even where the study used another organism, and not in the table's order.

Column: SC-016-D4SC08353A-s001.pdf-51-Unnamed_0
Genes (7): RPS5, RPS26, RPS24, RPS25, RPS27, PSMD1, RPS23
